Gene lists read by software from the paper's tables and supplementary files (Rummagene). Names were converted to human gene symbols, whatever the organism studied; row order is not kept.

Genes (16): ATRX BAP1 CDC73 CREBBP EPS15 FBXO11 MSH6 NUMA1 OLIG2 PAX5 PSIP1 SUZ12 TCEA1 TFG TPR UBR5
Column: 41467_2019_11496_MOESM4_ESM.xlsx-PDX_CTG0848_mutations-Gene
Caption: NGS analysis data of PDC and PDX models are presented in the Supplementary Data **2**  Supplementary Data 2

Genes (16): ALK APC BRCA1 BRCA2 CFTR ERBB2 FGFR4 FLT3 MAP3K4 MERTK MET NBPF26 NOTCH3 NRG1 PIK3CG RAC2
Column: 41467_2019_11496_MOESM4_ESM.xlsx-JFCR-165_mutations-Gene
Caption: NGS analysis data of PDC and PDX models are presented in the Supplementary Data **2**  Supplementary Data 2

Genes (22): ALK APC ATM BRCA1 BRCA2 CFTR CREBBP EGFR FGFR4 FLT3 IL7R MAP3K1 MAP3K4 MERTK MET NOTCH3 NRG1 PDGFRA PTCH1 ROS1 TP53 TRAF7
Column: 41467_2019_11496_MOESM4_ESM.xlsx-JFCR-168_mutations-Gene
Caption: NGS analysis data of PDC and PDX models are presented in the Supplementary Data **2**  Supplementary Data 2

Genes (175): AKT1 AKT2 AKT3 ALK AURKB AURKC AXL BLK BMX BRSK1 BRSK2 BTK CHEK1 CHEK2 CIT CLK1 CLK2 CLK3 CSF1R CSK DAPK1 DCLK2 DDR1 DDR2 DYRK1A DYRK1B DYRK2 DYRK3 EEF2K EGFR EIF2AK2 EIF2AK3 EPHA1 EPHA2 EPHA3 EPHA4 EPHA5 EPHA6 EPHA7 EPHA8 EPHB1 EPHB2 EPHB3 EPHB4 ERBB2 ERBB4 FER FES FGFR1 FGFR2 FGFR3 FGFR4 FGR FLT1 FLT3 FLT4 FRK HCK HIPK1 HIPK2 HIPK3 HIPK4 IGF1R INSR INSRR IRAK1 IRAK4 ITK JAK1 JAK2 JAK3 KDR KIT LATS2 LCK LTK MAP4K2 MAP4K4 MAPK10 MAPK8 MAPK9 MAPKAPK2 MAPKAPK3 MAPKAPK5 MARK1 MARK2 MARK3 MARK4 MELK MERTK MET MINK1 MKNK1 MKNK2 MST1 MST1R MUSK MYLK2 NEK1 NEK2 NEK4 NEK6 NEK7 NEK9 NIM1K NTRK1 NTRK2 NTRK3 PAK1 PAK2 PAK4 PAK5 PAK6 PASK PBK PDK1 PDK2 PHKG1 PHKG2 PIM1 PIM2 PIM3 PKD1 PKD2 PKN1 PLK1 PLK2 PLK3 PRKX PTK2 PTK2B PTK6 RET ROCK1 ROCK2 ROS1 RPS6KA1 RPS6KA2 RPS6KA3 RPS6KA4 RPS6KA5 RPS6KA6 SGK1 SGK2 SGK3 SIK2 SLK SRC SRM SRPK1 SRPK2 SRPK3 STK10 STK24 STK26 STK3 STK38L SYK TAOK2 TBK1 TEC TEK TNIK TNK1 TNK2 TSSK1B TSSK2 TSSK3 TXK TYK2 TYRO3 WNK1 WNK2 WNK3 ZAP70
Column: 41467_2019_11496_MOESM3_ESM.xlsx-In_vitro_kinase_assay-Kinase
Caption: The original data of Fig. **1**  Supplementary Data 1

Genes (109): AKT1 ALK AURKB AURKC AXL BLK BMX BRSK1 BTK CHEK1 CHEK2 CLK1 CLK2 CSF1R CSK DAPK1 DDR1 DDR2 DYRK1A DYRK1B EGFR EPHA1 EPHA2 EPHA3 EPHA4 EPHA5 EPHA6 EPHA8 EPHB1 EPHB2 EPHB3 EPHB4 ERBB2 ERBB4 FER FES FGFR1 FGFR2 FGFR3 FGFR4 FGR FLT1 FLT3 FLT4 FRK HCK HIPK4 IGF1R INSR INSRR IRAK4 ITK JAK1 JAK2 JAK3 KDR KIT LCK LTK MAP4K4 MAPK10 MAPK8 MAPK9 MAPKAPK2 MERTK MET MINK1 MST1 MST1R MUSK MYLK2 NEK1 NEK2 NEK6 NEK7 NEK9 NTRK1 NTRK2 NTRK3 PBK PDK1 PIM1 PIM2 PKD2 PLK1 PLK3 PTK2 PTK2B PTK6 RET ROCK1 ROS1 RPS6KA1 RPS6KA2 RPS6KA6 SGK1 SIK2 SRC SRM SYK TEC TEK TNIK TNK1 TNK2 TSSK1B TXK TYK2 TYRO3
Column: 41467_2019_11496_MOESM6_ESM.xlsx-Figure_1C-Kinase_1
Caption: Source Data of In Vivo Experiments

Genes (110): AKT1 ALK AURKB AURKC AXL BLK BMX BRSK1 BTK CHEK1 CHEK2 CLK1 CLK2 CSF1R CSK DAPK1 DDR1 DDR2 DYRK1A DYRK1B EGFR EPHA1 EPHA2 EPHA3 EPHA4 EPHA5 EPHA6 EPHA7 EPHA8 EPHB1 EPHB2 EPHB3 EPHB4 ERBB2 ERBB4 FER FES FGFR1 FGFR2 FGFR3 FGFR4 FGR FLT1 FLT3 FLT4 FRK HCK HIPK4 IGF1R INSR INSRR IRAK4 ITK JAK1 JAK2 JAK3 KDR KIT LCK LTK MAP4K4 MAPK10 MAPK8 MAPK9 MAPKAPK2 MERTK MET MINK1 MST1 MST1R MUSK MYLK2 NEK1 NEK2 NEK6 NEK7 NEK9 NTRK1 NTRK2 NTRK3 PBK PDK1 PIM1 PIM2 PKD2 PLK1 PLK3 PTK2 PTK2B PTK6 RET ROCK1 ROS1 RPS6KA1 RPS6KA2 RPS6KA6 SGK1 SIK2 SRC SRM SYK TEC TEK TNIK TNK1 TNK2 TSSK1B TXK TYK2 TYRO3
Column: 41467_2019_11496_MOESM6_ESM.xlsx-Supp_S1b-Kinase
Caption: Source Data of In Vivo Experiments

Genes (11): ALK DDR1 DDR2 KIT LTK NTRK1 NTRK2 NTRK3 ROS1 TNK2 TXK
Column: 41467_2019_11496_MOESM6_ESM.xlsx-Supp_Table_S1a-Unnamed_1
Caption: Source Data of In Vivo Experiments

Paper: PMC6688997
